Paper: PMC11473359 (part 2 of 3)
Source: Rummagene, which extracts columns of genes from supplementary tables. Genes are given as human symbols even where the study used another organism, and not in the table's order.

Column: 44161_2024_545_MOESM2_ESM.xlsx-Table_8-Table_8_Replication_of_126_proteins_significantly_assoicated_with_all_three_CVD_outcomes_in_UKB_by_using_the_China_Kadoorie_Biobank
Genes (125): ACVRL1, ADM, AGRN, AREG, B2M, CCL15, CCL7, CD14, CD27, CD274, CD300E, CD302, CD59, CD74, CD83, CDCP1, CEACAM6, CHCHD10, CHGA, CHI3L1, CHRDL1, CKAP4, CLEC5A, COL18A1, COL6A3, COLEC12, CSF1, CST3, CXCL17, CXCL9, DLL1, EDA2R, EFEMP1, EFNA1, EFNA4, EPHA2, FABP1, FABP3, FAM3C, FGL1, FSTL3, FURIN, GDF15, GFRA1, GPR37, HAVCR1, HAVCR2, HGF, HLA-E, IFI30, IGFBP4, IGFBP7, IL18BP, IL19, IL2RA, IL6, INHBB, LAIR1, LAMP3, LAYN, LGALS4, LGALS9, LILRB4, LTBP2, LY96, MDK, MMP12, MMP7, MZB1, NBL1, NECTIN2, NECTIN4, NEFL, NPC2, NPDC1, NPPB, OCLN, PGF, PIGR, PIK3IP1, PLAUR, PRSS8, PSAP, PTGDS, RARRES2, RBFOX3, REG1A, REG4, RELT, RNASE1, RNASE6, RSPO1, RSPO3, SCARB2, SEL1L, SEPTIN8, SHISA5, SMPD1, SPINK1, SPON2, SPP1, ST6GAL1, TFF2, TFF3, TGFA, TIMP1, TIMP4, TNFRSF10A, TNFRSF10B, TNFRSF11B, TNFRSF12A, TNFRSF14, TNFRSF19, TNFRSF1A, TNFRSF1B, TNFRSF4, TNFRSF6B, TNFRSF8, TNFRSF9, TNFSF13, TPP1, VSIG2, VSIG4, VWA1, WFDC2

Column: 44161_2024_545_MOESM2_ESM.xlsx-Table_9-Table_9_The_association_of_genetically_predicted_levels_of_proteins_with_the_risk_of_coronary_heart_disease_CHD_by_MR
Genes (1722): AAMDC, AARSD1, ABL1, ABO, ACAA1, ACADM, ACADSB, ACAN, ACE, ACHE, ACOX1, ACP1, ACP5, ACP6, ACRBP, ACRV1, ACTA2, ACVRL1, ACY3, ADA, ADA2, ADAM12, ADAM15, ADAM22, ADAM23, ADAM8, ADAMTS1, ADAMTS13, ADAMTS15, ADAMTS16, ADAMTS4, ADAMTS8, ADAMTSL2, ADAMTSL5, ADD1, ADGRB3, ADGRD1, ADGRE1, ADGRE2, ADGRG1, ADH4, ADIPOQ, AFAP1, AFP, AGR2, AGRN, AGT, AGXT, AHCY, AHNAK, AHNAK2, AHSG, AIF1L, AK1, AKR1B1, AKR1C4, AKR7L, AKT3, ALCAM, ALDH1A1, ALDH3A1, ALDH5A1, ALPP, AMBN, AMIGO2, AMN, AMOTL2, AMPD3, AMY2A, AMY2B, ANG, ANGPT1, ANGPT2, ANGPTL1, ANGPTL2, ANGPTL3, ANGPTL4, ANKMY2, ANKRD54, ANPEP, ANXA1, ANXA10, ANXA11, ANXA2, ANXA5, AOC1, AOC3, AP1G2, AP3B1, APBB1IP, APCS, APEX1, APOA1, APOA2, APOA4, APOBR, APOC1, APOD, APOE, APOH, APOL1, APP, APPL2, ARB2A, AREG, ARFIP1, ARG1, ARHGAP25, ARHGAP45, ARHGEF10, ARL2BP, ARSA, ARSB, ART3, ART5, ASAH1, ASGR1, ASGR2, ASPN, ASPSCR1, ASRGL1, ATP5IF1, ATP6V1G2, ATRAID, ATRN, ATXN10, ATXN3, AXIN1, AXL, B3GNT7, B4GALT1, B4GAT1, BACC1, BACH1, BAG3, BAIAP2, BAMBI, BANK1, BCAM, BCAN, BCAT1, BCHE, BCL2L15, BCR, BDNF, BGLAP, BIN2, BLMH, BLNK, BMP6, BMPER, BNIP3L, BOC, BOLA1, BPIFA2, BPIFB1, BPIFB2, BRSK2, BST1, BST2, BTC, BTD, BTN1A1, BTN2A1, BTN3A2, C1QA, C1QL2, C1QTNF1, C1QTNF5, C1QTNF6, C1QTNF9, C1R, C1S, C1orf116, C2, C2CD2L, C2orf69, C3, C4BPB, C5, C6orf58, C7, C8B, CA1, CA11, CA12, CA13, CA2, CA3, CA4, CA5A, CA6, CACNB3, CACYBP, CALB2, CALCA, CALCB, CALCOCO1, CALCOCO2, CAMKK1, CANT1, CAPG, CARHSP1, CASP1, CASP10, CASP3, CASP7, CASP8, CASP9, CAT, CBLN4, CBS, CCDC134, CCDC50, CCDC80, CCL11, CCL13, CCL14, CCL15, CCL16, CCL17, CCL18, CCL19, CCL2, CCL20, CCL21, CCL23, CCL24, CCL25, CCL27, CCL28, CCL3, CCL4, CCL5, CCL7, CCL8, CCN1, CCN2, CCN3, CCN4, CCN5, CCND2, CCS, CD101, CD109, CD14, CD160, CD163, CD164, CD164L2, CD177, CD2, CD200, CD200R1, CD207, CD209, CD22, CD226, CD27, CD274, CD276, CD28, CD2AP, CD300A, CD300C, CD300E, CD300LF, CD300LG, CD302, CD33, CD34, CD36, CD38, CD4, CD40, CD46, CD48, CD5, CD55, CD58, CD59, CD5L, CD6, CD69, CD7, CD70, CD72, CD74, CD79B, CD80, CD83, CD8A, CDA, CDC27, CDCP1, CDH1, CDH15, CDH17, CDH2, CDH23, CDH5, CDH6, CDHR1, CDHR2, CDHR5, CDKN1A, CDNF, CEACAM1, CEACAM16, CEACAM19, CEACAM20, CEACAM21, CEACAM6, CEACAM8, CEBPB, CELA3A, CELSR2, CEMIP2, CENPF, CEP112, CEP152, CEP170, CEP20, CEP43, CEP85, CERT1, CES1, CETN3, CFB, CFD, CFH, CFHR2, CFHR4, CFHR5, CFI, CGA, CGREF1, CHAC2, CHCHD10, CHCHD6, CHGA, CHGB, CHI3L1, CHIT1, CHL1, CHLSN, CHMP1A, CHMP6, CHRDL2, CIAPIN1, CILP, CIT, CKAP4, CLEC10A, CLEC11A, CLEC12A, CLEC14A, CLEC1A, CLEC1B, CLEC3B, CLEC4C, CLEC4D, CLEC4G, CLEC4M, CLEC5A, CLEC6A, CLEC7A, CLGN, CLIC5, CLIP2, CLMP, CLPS, CLSTN3, CLUL1, CNDP1, CNP, CNPY4, CNTN1, CNTN2, CNTN3, CNTN4, CNTN5, CNTNAP2, CNTNAP4, COCH, COL15A1, COL18A1, COL24A1, COL28A1, COL2A1, COL4A1, COL5A1, COL6A3, COMMD1, COMP, COMT, COQ7, CPA1, CPA2, CPA4, CPB1, CPB2, CPE, CPM, CPOX, CPPED1, CPQ, CPTP, CPVL, CPXM1, CPXM2, CR1, CR2, CRACR2A, CRADD, CREG1, CRELD1, CRELD2, CRH, CRHBP, CRIM1, CRIP2, CRIPTO, CRISP2, CRISP3, CRNN, CRTAC1, CRTAM, CRYBB1, CRYBB2, CRYGD, CRYM, CRYZL1, CSF1, CSF2, CSF2RB, CSF3, CSF3R, CSPG4, CST1, CST3, CST5, CST6, CST7, CSTB, CTBS, CTF1, CTHRC1, CTRB1, CTRC, CTRL, CTSB, CTSC, CTSD, CTSE, CTSF, CTSH, CTSL, CTSO, CTSS, CTSV, CWC15, CX3CL1, CXADR, CXCL1, CXCL11, CXCL12, CXCL13, CXCL14, CXCL16, CXCL17, CXCL5, CXCL6, CXCL8, CXCL9, CYB5R2, CYTL1, DAG1, DAPK2, DAPP1, DBH, DBI, DBN1, DBNL, DCBLD2, DCC, DCN, DCTD, DCTPP1, DDAH1, DDC, DDHD2, DDI2, DDT, DGCR6, DHRS4L2, DKK1, DKK3, DKK4, DKKL1, DLK1, DLL1, DNAJA4, DNAJB1, DNAJB14, DNAJB6, DNAJC21, DNAJC6, DNER, DNM1, DNMBP, DNPH1, DOC2B, DOK2, DPEP1, DPP10, DPP4, DPP6, DPT, DPY30, DRAXIN, DRC8, DSC2, DSCAM, DSG2, DSG3, DSG4, DTD1, DTX3, DTYMK, DUSP29, DXO, DYNLT1, EBAG9, ECHDC3, ECHS1, ECI2, ECM1, EDAR, EDDM3B, EDIL3, EDN1, EFEMP1, EFHD1, EFNA1, EGF, EGFL7, EGFR, EGLN1, EHBP1, EHD3, EIF2AK2, EIF2AK3, EIF4G3, EIF5, ELN, ELOA, ENAH, ENDOU, ENG, ENO2, ENO3, ENPP2, ENPP5, ENPP6, ENPP7, ENSA, ENTPD5, ENTPD6, ENTR1, EPGN, EPHA1, EPHA2, EPHA4, EPHB4, EPHB6, EPHX2, EPPK1, EPS8L2, ERBB2, ERBB4, ERC2, EREG, ERI1, ERMAP, ERN1, ESM1, ESYT2, EVI5, EXTL1, F10, F11, F11R, F12, F13B, F2, F2R, F3, F7, FABP1, FABP2, FABP3, FABP4, FABP5, FABP6, FABP9, FADD, FAM13A, FAM171B, FAM20A, FAM3B, FAM3C, FAM3D, FAP, FARSA, FAS, FASLG, FBLN2, FBN2, FBP1, FCAMR, FCAR, FCER1A, FCER2, FCGR2A, FCGR2B, FCN1, FCN2, FCRL1, FCRL2, FCRL3, FCRL5, FCRL6, FCRLB, FDX1, FES, FETUB, FGF2, FGF21, FGF23, FGF5, FGFBP1, FGFBP2, FGFBP3, FGFR2, FGFR4, FGL1, FGR, FHIT, FIS1, FKBP1B, FKBP4, FKBP5, FLRT2, FLT3, FLT4, FN1, FNDC1, FNTA, FOLH1, FOLR1, FOLR2, FOLR3, FOXJ3, FOXO1, FRZB, FSHB, FST, FSTL1, FSTL3, FUCA1, FUOM, FURIN, FUT1, FUT8, FXN, FXYD5, GAL, GALNT10, GALNT2, GALNT3, GALNT5, GART, GAS2, GAS6, GASK1A, GATD3, GBP1, GBP2, GBP4, GC, GCHFR, GCLM, GCNT1, GDF15, GDNF, GFAP, GFER, GFRA1, GFRA2, GFRAL, GGACT, GGCT, GGH, GGT1, GGT5, GHR, GHRL, GIMAP7, GIMAP8, GIP, GIPC2, GIPC3, GIT1, GLB1, GLO1, GLRX, GLRX5, GLT8D2, GM2A, GMFG, GMPR, GNAS, GNLY, GNPDA1, GNPDA2, GOLGA3, GORASP2, GP2, GP5, GP6, GPA33, GPC1, GPC5, GPHA2, GPIHBP1, GPNMB, GPR15LG, GPR37, GPRC5C, GRAP2, GRHPR, GRIK2, GRK5, GRN, GRP, GRPEL1, GSR, GSTA1, GSTA3, GSTP1, GSTT2B, GYS1, GZMA, GZMB, GZMH, HADH, HAVCR1, HBEGF, HBQ1, HBZ, HCLS1, HDDC2, HDGF, HDGFL2, HEBP1, HEG1, HEXIM1, HGF, HGFAC, HIP1R, HJV, HLA-DRA, HLA-E, HMBS, HMCN2, HMOX1, HMOX2, HNMT, HPCAL1, HPGDS, HPSE, HRG, HS3ST3B1, HS6ST1, HSBP1, HSD17B14, HSDL2, HSPA2, HSPB1, HSPG2, HYAL1, HYOU1, ICAM1, ICAM2, ICAM3, ICAM4, ICAM5, ICOSLG, IDI2, IDO1, IDUA, IFI30, IFIT3, IFNAR1, IFNGR1, IFNGR2, IFNL1, IFNLR1, IGDCC4, IGF1R, IGF2R, IGFBP1, IGFBP2, IGFBP3, IGFBP4, IGFBP6, IGFBP7, IGFBPL1, IGHMBP2, IGSF21, IGSF3, IGSF8, IGSF9, IL10, IL10RA, IL10RB, IL12B, IL12RB1, IL15RA, IL16, IL17C, IL17D, IL17F, IL17RA, IL17RB, IL18, IL18R1, IL19, IL1R1, IL1R2, IL1RAP, IL1RN, IL20RB, IL22, IL22RA1, IL2RA, IL31RA, IL32, IL33R, IL34, IL36A, IL36G, IL36R, IL4R, IL5RA, IL6R, IL6ST, IL7, IL7R, IMMT, IMPA1, ING1, INHBB, INHBC, INPP5D, INSL3, INSL4, INSL5, INSR, IPCEF1, IQGAP2, ISLR2, ISM1, IST1, ITGA11, ITGA2, ITGA5, ITGA6, ITGAL, ITGAM, ITGAV, ITGB2, ITGB5, ITGB6, ITGB7, ITGBL1, ITIH1, ITIH3, ITIH4, ITIH5, ITPA, ITPR1, JAM2, JAM3, JPT2, KAZALD1, KCTD5, KDR, KEL, KHK, KIAA0319, KIFBP, KIR2DS4, KIR3DL1, KIR3DL2, KIRREL2, KIT, KITLG, KLB, KLK1, KLK10, KLK11, KLK12, KLK13, KLK14, KLK15, KLK3, KLK4, KLK6, KLK7, KLK8, KLKB1, KLRD1, KLRK1, KRT18, KRT19, KRT5, KYAT1, KYNU, LACRT, LAG3, LAIR1, LAIR2, LAMA4, LAMB1, LAMP3, LAP3, LATS1, LAYN, LBP, LCAT, LCN15, LCP1, LDLRAP1, LECT2, LEFTY2, LEP, LEPR, LGALS1, LGALS3, LGALS4, LGALS8, LGALS9, LGMN, LHB, LHPP, LIF, LIFR, LILRA2, LILRA3, LILRA5, LILRA6, LILRB1, LILRB2, LILRB4, LILRB5, LIPF, LMNB2, LMOD1, LONP1, LPA, LPCAT2, LPL, LPO, LRCH4, LRG1, LRIG1, LRIG3, LRP11, LRPAP1, LRRC25, LRRC37A2, LRRC38, LRRFIP1, LRRN1, LRTM2, LSP1, LTA, LTA4H, LTBP2, LTBP3, LTBR, LXN, LY6D, LY75, LY9, LY96, LYAR, LYPD3, LYPD8, LYSMD3, LYVE1, LYZL2, LZTFL1, M6PR, MAMDC2, MAN1A2, MAN2B2, MANF, MANSC4, MAP2K1, MAP4K5, MAPK13, MAPK9, MAPKAPK2, MARCO, MASP1, MATN2, MATN3, MAVS, MAX, MBL2, MCAM, MCEE, MCFD2, MDGA1, MDH1, MECR, MEGF10, MEGF11, MEGF9, MELTF, MEP1A, MEP1B, MEPE, MERTK, MET, METAP2, MFAP4, MFGE8, MGLL, MGMT, MIA, MIF, MILR1, MINDY1, MITD1, MLN, MME, MMP1, MMP10, MMP12, MMP13, MMP3, MMP7, MMP8, MMP9, MMUT, MNDA, MOCS2, MOG, MPHOSPH8, MPI, MPO, MRI1, MSLN, MSMB, MSRA, MST1, MTHFSD, MTIF3, MTSS1, MTUS1, MUC13, MUC16, MUC2, MYBPC2, MYDGF, MYO9B, MYOC, MYOM3, MZB1, NAAA, NADK, NAGK, NAGPA, NAP1L4, NAPRT, NBL1, NCAM1, NCAM2, NCAN, NCR1, NCR3LG1, NCS1, NECTIN2, NECTIN4, NELL1, NELL2, NEO1, NEXN, NFASC, NFATC1, NFE2, NFKB1, NFKBIE, NFU1, NHERF1, NHERF2, NID1, NID2, NINJ1, NIT1, NMI, NOS1, NOS2, NOS3, NOTCH2, NPHS1, NPL, NPPB, NPPC, NPTX1, NPTX2, NPTXR, NPY, NRCAM, NRP1, NRP2, NRTN, NSFL1C, NT5C, NT5C3A, NT5E, NTF3, NTRK3, NUB1, NUCB2, NUDT16, NUDT2, NUDT5, NUMB, OBP2B, ODAM, OGA, OGN, OLFM4, OMD, OMG, OMP, OPLAH, ORM1, OSCAR, OSM, OSMR, OSTN, OTOA, OXCT1, OXT, P4HB, PACS2, PADI2, PADI4, PAEP, PAG1, PALM2AKAP2, PAM, PAMR1, PAPPA, PARD3, PARK7, PARP1, PBK, PBLD, PBXIP1, PCBD1, PCBP2, PCDH1, PCDH12, PCDH17, PCDH7, PCDH9, PCDHB15, PCOLCE, PCSK7, PCSK9, PDCD1, PDCD1LG2, PDCD5, PDCD6, PDE5A, PDGFC, PDGFRA, PDGFRB, PDIA3, PDIA4, PDIA5, PDZD2, PDZK1, PEAR1, PECAM1, PECR, PENK, PEPD, PER3, PF4, PFKFB2, PGF, PGLYRP1, PGLYRP2, PGLYRP4, PHACTR2, PHLDB1, PI16, PI3, PIBF1, PIGR, PIK3AP1, PIK3IP1, PILRA, PILRB, PINLYP, PKD2, PKLR, PKN3, PLA2G15, PLA2G1B, PLA2G2A, PLA2G4A, PLAT, PLAUR, PLB1, PLCB2, PLEKHO1, PLIN3, PLSCR3, PLTP, PLXDC1, PLXDC2, PLXNA4, PLXNB2, PMM2, PMS1, PNLIPRP1, PNLIPRP2, PODXL, PODXL2, POMC, PON1, PON2, PON3, POSTN, PPCDC, PPIE, PPL, PPM1F, PPME1, PPP1R14A, PPP1R14D, PPP2R5A, PRDX1, PRDX3, PRDX6, PRELP, PRG2, PRKAB1, PRKG1, PRND, PROC, PROCR, PROK1, PRR4, PRRT3, PRSS2, PRSS22, PRSS27, PRSS53, PRSS8, PRTFDC1, PRTG, PSAP, PSAPL1, PSCA, PSG1, PSMD5, PSMD9, PSME1, PSME2, PSMG4, PSRC1, PSTPIP2, PTGES2, PTGR1, PTN, PTPRB, PTPRC, PTPRF, PTPRH, PTPRK, PTPRM, PTPRN2, PTPRS, PTPRZ1, PTS, PVALB, PVR, PXDNL, PXN, PYDC1, PYY, PZP, QDPR, QPCT, QSOX1, RAB11FIP3, RAB2B, RAB6A, RABEP1, RABEPK, RABGAP1L, RAD23B, RALB, RALY, RANBP1, RARRES1, RARRES2, RBKS, RBM17, RBP1, RBP2, RBP5, RBP7, RBPMS2, RECK, REEP4, REG1A, REG1B, REG3A, REG3G, RELT, REN, RET, RGMA, RGMB, RHOC, RIDA, RIGI, RLN2, RNASE1, RNASE10, RNASE3, RNASE4, RNASE6, RNASEH2A, RNASET2, RNF149, RNF43, ROBO1, ROBO2, ROBO4, ROR1, RPA2, RPE, RPL14, RRM2, RRM2B, RSPO1, RSPO3, RTBDN, RTN4IP1, RTN4R, RWDD1, S100A11, S100A12, S100A13, S100A14, S100A16, S100A4, S100P, SAA4, SAMD9L, SAT2, SAXO6, SBSN, SCAMP3, SCARA5, SCARB2, SCARF1, SCARF2, SCG3, SCGB1A1, SCGB3A1, SCGB3A2, SCGN, SCLY, SCN4B, SCP2, SCPEP1, SCRG1, SCRN1, SDC1, SDC4, SDCCAG8, SDHB, SDK2, SEL1L, SELE, SELENOP, SELL, SELP, SEMA3F, SEMA4D, SEMA6C, SEMA7A, SEPTIN8, SERPINA1, SERPINA11, SERPINA12, SERPINA3, SERPINA4, SERPINA5, SERPINA6, SERPINA9, SERPINB1, SERPINB5, SERPINB6, SERPINB8, SERPINB9, SERPINE1, SERPINE2, SERPINF1, SERPINF2, SERPING1, SERPINH1, SERPINI1, SERPINI2, SESTD1, SETMAR, SEZ6, SEZ6L, SEZ6L2, SF3B4, SFRP1, SFRP4, SFTPA1, SFTPA2, SFTPD, SGSH, SH2B3, SH3BP1, SH3GLB2, SHBG, SHH, SHISA5, SHMT1, SHPK, SIAE, SIGLEC1, SIGLEC5, SIGLEC7, SIGLEC8, SIGLEC9, SIL1, SIRPA, SIRPB1, SKAP1, SLAMF1, SLAMF6, SLAMF7, SLAMF8, SLC16A1, SLC27A4, SLC39A14, SLC39A5, SLC4A1, SLIT2, SLITRK1, SLITRK6, SLMAP, SLURP1, SMAD1, SMAD3, SMOC1, SMOC2, SMPD1, SMPD3, SMPDL3A, SNAP25, SNAP29, SNCA, SNCG, SNED1, SNX15, SNX18, SNX2, SNX9, SOD2, SORBS1, SORCS2, SORT1, SOST, SPAG1, SPARCL1, SPINK1, SPINK2, SPINK4, SPINK5, SPINK6, SPINK8, SPINT1, SPINT2, SPINT3, SPOCK1, SPON1, SPON2, SPRED2, SPRR3, SPRY2, SPTLC1, SRP14, SSC4D, SSC5D, ST13, ST3GAL1, ST6GAL1, ST8SIA1, STAB2, STC1, STC2, STK4, STX16, STX7, STX8, STXBP1, SUGP1, SULT1A1, SULT2A1, SUMF1, SUMF2, SUSD2, SUSD4, SUSD5, SV2A, SWAP70, TACC3, TACSTD2, TAFA5, TANK, TARBP2, TBC1D17, TBC1D23, TBCA, TBCB, TBCC, TCL1A, TCN1, TCN2, TCTN3, TDP1, TDRKH, TEF, TEK, TEX101, TF, TFF1, TFF2, TFPI, TFPI2, TFRC, TG, TGFA, TGFB1, TGFB2, TGFBI, TGFBR2, TGFBR3, TGM2, TGOLN2, THBD, THBS2, THBS4, THOP1, THPO, THTPA, THY1, TIE1, TIGAR, TIGIT, TIMD4, TIMM10, TIMP2, TIMP3, TIMP4, TINAGL1, TIPE2, TJAP1, TK1, TLR1, TLR3, TLR4, TMED8, TMEM106A, TMEM132A, TMEM25, TMPRSS11D, TMPRSS15, TMPRSS5, TNC, TNFAIP8, TNFRSF10B, TNFRSF11A, TNFRSF11B, TNFRSF12A, TNFRSF13B, TNFRSF13C, TNFRSF14, TNFRSF17, TNFRSF19, TNFRSF1B, TNFRSF4, TNFRSF6B, TNFRSF8, TNFRSF9, TNFSF10, TNFSF11, TNFSF12, TNFSF13, TNFSF14, TNFSF8, TNIP1, TNN, TNR, TNXB, TOP2B, TOR1AIP1, TP53, TP53I3, TPK1, TPMT, TPPP3, TPSAB1, TRDMT1, TREH, TREML2, TRIM25, TRIM5, TRIM58, TSC22D1, TSPAN15, TSPAN8, TSPYL1, TST, TTF2, TTR, TWF2, TXNDC15, TXNDC5, TXNDC9, TYMP, TYRO3, TYRP1, UBE2L6, ULBP2, UMOD, UNC5D, UROD, UROS, USP28, USP8, UXS1, VAMP5, VAMP8, VASH1, VASN, VAT1, VAV3, VCAM1, VCAN, VEGFA, VEGFB, VGF, VIT, VMO1, VNN1, VNN2, VPS4B, VSIG10, VSIG10L, VSIG2, VSIR, VSNL1, VSTM1, VSTM2L, VTI1A, VWA1, VWC2, VWC2L, VWF, WARS1, WASF1, WASF3, WASHC3, WFDC1, WFDC12, WFDC2, WFIKKN1, WFIKKN2, WIF1, WNT9A, WWP2, XCL1, XRCC4, YAP1, YES1, YJU2, YOD1, ZBTB16, ZBTB17, ZFYVE19, ZP3, ZPR1

Column: 44161_2024_545_MOESM2_ESM.xlsx-Table_10-Table_10_The_association_of_genetically_predicted_levels_of_proteins_with_the_risk_of_stroke_by_MR
Genes (1732): AAMDC, AARSD1, ABL1, ACAA1, ACADM, ACADSB, ACAN, ACE, ACHE, ACOX1, ACP1, ACP5, ACP6, ACRBP, ACRV1, ACTA2, ACVRL1, ACY3, ADA, ADA2, ADAM12, ADAM15, ADAM22, ADAM23, ADAM8, ADAMTS1, ADAMTS13, ADAMTS15, ADAMTS16, ADAMTS4, ADAMTS8, ADAMTSL2, ADAMTSL5, ADD1, ADGRB3, ADGRD1, ADGRE1, ADGRE2, ADGRE5, ADGRG1, ADH4, ADIPOQ, ADM, AFAP1, AFP, AGER, AGR2, AGRN, AGT, AGXT, AHCY, AHNAK, AHNAK2, AHSG, AIF1, AIF1L, AK1, AKR1B1, AKR1C4, AKR7L, AKT3, ALCAM, ALDH1A1, ALDH3A1, ALDH5A1, ALPP, AMBN, AMIGO2, AMN, AMOTL2, AMPD3, AMY2A, AMY2B, ANG, ANGPT1, ANGPT2, ANGPTL1, ANGPTL2, ANGPTL3, ANGPTL4, ANKMY2, ANKRD54, ANPEP, ANXA1, ANXA10, ANXA11, ANXA2, ANXA5, AOC1, AOC3, AP1G2, AP3B1, APBB1IP, APCS, APEX1, APOA1, APOA2, APOA4, APOBR, APOC1, APOD, APOE, APOH, APOL1, APOM, APP, APPL2, ARB2A, AREG, ARFIP1, ARG1, ARHGAP25, ARHGAP45, ARHGEF10, ARHGEF5, ARL2BP, ARSA, ARSB, ART3, ART5, ASAH1, ASAH2, ASGR1, ASGR2, ASPN, ASPSCR1, ASRGL1, ATP5IF1, ATP6V1G2, ATRAID, ATRN, ATXN10, ATXN3, AXIN1, AXL, B3GNT7, B4GALT1, B4GAT1, BACC1, BACH1, BAG3, BAIAP2, BAMBI, BANK1, BCAM, BCAN, BCAT1, BCHE, BCL2L15, BDNF, BGLAP, BIN2, BLMH, BLNK, BMP6, BMPER, BNIP3L, BOC, BOLA1, BPIFA2, BPIFB1, BPIFB2, BRSK2, BSG, BST1, BST2, BTC, BTD, BTN1A1, BTN2A1, BTN3A2, C1QA, C1QL2, C1QTNF1, C1QTNF5, C1QTNF6, C1QTNF9, C1R, C1S, C1orf116, C2, C2CD2L, C2orf69, C3, C4BPB, C5, C6orf58, C7, C8B, CA1, CA11, CA12, CA13, CA2, CA3, CA4, CA5A, CA6, CACNB3, CACYBP, CALB2, CALCA, CALCB, CALCOCO1, CALCOCO2, CAMKK1, CANT1, CAPG, CARHSP1, CASP1, CASP10, CASP3, CASP8, CASP9, CAT, CBLIF, CBLN4, CBS, CC2D1A, CCDC134, CCDC50, CCDC80, CCL11, CCL13, CCL14, CCL15, CCL16, CCL17, CCL18, CCL19, CCL2, CCL20, CCL21, CCL24, CCL25, CCL27, CCL28, CCL3, CCL5, CCL7, CCL8, CCN1, CCN2, CCN3, CCN4, CCN5, CCND2, CCS, CD101, CD109, CD14, CD160, CD163, CD164, CD164L2, CD177, CD200, CD200R1, CD207, CD209, CD22, CD226, CD27, CD274, CD276, CD28, CD2AP, CD300A, CD300C, CD300E, CD300LF, CD300LG, CD302, CD33, CD34, CD36, CD38, CD4, CD40, CD46, CD48, CD5, CD55, CD58, CD59, CD5L, CD6, CD69, CD7, CD70, CD72, CD74, CD79B, CD80, CD83, CD84, CD8A, CDA, CDC27, CDCP1, CDH1, CDH15, CDH17, CDH2, CDH23, CDH5, CDH6, CDHR1, CDHR2, CDHR5, CDKN1A, CDNF, CDSN, CEACAM1, CEACAM19, CEACAM20, CEACAM5, CEACAM6, CEACAM8, CEBPB, CELA2A, CELA3A, CELSR2, CEMIP2, CENPF, CEP112, CEP152, CEP170, CEP20, CEP43, CEP85, CERT1, CES1, CETN3, CFB, CFD, CFH, CFHR2, CFHR4, CFHR5, CFI, CGA, CGREF1, CHAC2, CHCHD10, CHCHD6, CHGA, CHGB, CHI3L1, CHIT1, CHL1, CHLSN, CHMP1A, CHMP6, CHRDL2, CIAPIN1, CILP, CIT, CKAP4, CLEC10A, CLEC11A, CLEC12A, CLEC14A, CLEC1A, CLEC1B, CLEC3B, CLEC4A, CLEC4C, CLEC4D, CLEC4G, CLEC4M, CLEC5A, CLEC6A, CLEC7A, CLGN, CLIC5, CLIP2, CLMP, CLPS, CLSTN3, CLUL1, CNDP1, CNP, CNPY4, CNTN1, CNTN2, CNTN3, CNTN4, CNTN5, CNTNAP2, CNTNAP4, COCH, COL15A1, COL18A1, COL24A1, COL28A1, COL2A1, COL4A1, COL5A1, COL6A3, COMMD1, COMP, COMT, COQ7, CPA1, CPA2, CPA4, CPB1, CPB2, CPE, CPM, CPOX, CPPED1, CPQ, CPTP, CPVL, CPXM1, CPXM2, CR1, CR2, CRACR2A, CRADD, CREG1, CRELD1, CRELD2, CRH, CRHBP, CRIM1, CRIP2, CRIPTO, CRISP2, CRISP3, CRNN, CRTAC1, CRTAM, CRYBB1, CRYBB2, CRYGD, CRYM, CRYZL1, CSF1, CSF2, CSF2RB, CSF3, CSF3R, CSPG4, CST1, CST3, CST5, CST6, CST7, CSTB, CTBS, CTF1, CTHRC1, CTRB1, CTRC, CTRL, CTSB, CTSC, CTSD, CTSE, CTSF, CTSH, CTSL, CTSO, CTSS, CTSV, CWC15, CX3CL1, CXADR, CXCL1, CXCL11, CXCL12, CXCL13, CXCL14, CXCL16, CXCL17, CXCL5, CXCL6, CXCL8, CXCL9, CYB5R2, CYTL1, DAG1, DAPK2, DAPP1, DBH, DBI, DBN1, DBNL, DCC, DCN, DCTD, DCTPP1, DDAH1, DDC, DDHD2, DDI2, DDR1, DDT, DGCR6, DHRS4L2, DKK1, DKK3, DKK4, DKKL1, DLK1, DLL1, DNAJA4, DNAJB1, DNAJB14, DNAJB6, DNAJC21, DNAJC6, DNER, DNM1, DNMBP, DNPEP, DNPH1, DOC2B, DOK2, DPEP1, DPP10, DPP4, DPP6, DPT, DPY30, DRAXIN, DRC8, DSC2, DSCAM, DSG2, DSG3, DSG4, DTD1, DTX3, DTYMK, DUSP29, DXO, DYNLT1, EBAG9, ECHDC3, ECHS1, ECI2, ECM1, EDAR, EDDM3B, EDIL3, EDN1, EFEMP1, EFHD1, EFNA1, EGF, EGFL7, EGFR, EGLN1, EHBP1, EHD3, EIF2AK2, EIF2AK3, EIF4G3, EIF5, ELN, ELOA, ENAH, ENDOU, ENG, ENO2, ENO3, ENPP2, ENPP5, ENPP6, ENSA, ENTPD5, ENTPD6, ENTR1, EPGN, EPHA1, EPHA2, EPHA4, EPHB4, EPHX2, EPPK1, EPS8L2, ERBB2, ERBB4, ERC2, EREG, ERI1, ERMAP, ERN1, ESM1, ESYT2, EVI5, EXTL1, F10, F11, F11R, F12, F13B, F2, F2R, F3, F7, FABP1, FABP2, FABP3, FABP4, FABP5, FABP6, FABP9, FADD, FAM13A, FAM171B, FAM20A, FAM3B, FAM3C, FAM3D, FAP, FARSA, FAS, FASLG, FBN2, FBP1, FCAMR, FCAR, FCER1A, FCER2, FCGR2A, FCGR2B, FCN1, FCN2, FCRL1, FCRL2, FCRL3, FCRL5, FCRL6, FCRLB, FDX1, FES, FETUB, FGF2, FGF21, FGF23, FGF5, FGFBP1, FGFBP2, FGFBP3, FGFR2, FGFR4, FGL1, FGR, FHIT, FIS1, FKBP1B, FKBP4, FKBP5, FLRT2, FLT3, FLT4, FN1, FNDC1, FNTA, FOLH1, FOLR1, FOLR2, FOLR3, FOXJ3, FOXO1, FRZB, FSHB, FST, FSTL1, FSTL3, FUCA1, FUOM, FURIN, FUT1, FUT8, FXN, FXYD5, GAL, GALNT10, GALNT2, GALNT3, GALNT5, GART, GAS2, GAS6, GASK1A, GATD3, GBP1, GBP2, GBP4, GC, GCHFR, GCLM, GCNT1, GDF15, GDNF, GFAP, GFER, GFRA1, GFRA2, GFRAL, GGACT, GGCT, GGH, GGT1, GGT5, GHR, GIMAP7, GIMAP8, GIP, GIPC2, GIPC3, GIT1, GLB1, GLO1, GLRX, GLRX5, GLT8D2, GM2A, GMFG, GMPR, GNAS, GNLY, GNPDA1, GNPDA2, GOLGA3, GORASP2, GP2, GP5, GP6, GPA33, GPC1, GPC5, GPHA2, GPNMB, GPR15LG, GPR37, GPRC5C, GRAP2, GRHPR, GRIK2, GRK5, GRN, GRP, GRPEL1, GSR, GSTA1, GSTA3, GSTP1, GSTT2B, GYS1, GZMA, GZMB, GZMH, HADH, HAVCR1, HBEGF, HBQ1, HBZ, HCLS1, HDDC2, HDGF, HDGFL2, HEBP1, HEG1, HEXIM1, HGF, HGFAC, HIP1R, HJV, HLA-A, HLA-DRA, HLA-E, HMBS, HMCN2, HMOX1, HMOX2, HNMT, HPCAL1, HPGDS, HPSE, HRG, HS3ST3B1, HS6ST1, HSBP1, HSD17B14, HSDL2, HSPA2, HSPB1, HSPG2, HYAL1, HYOU1, ICAM1, ICAM2, ICAM3, ICAM4, ICAM5, ICOSLG, IDI2, IDO1, IDUA, IFI30, IFIT3, IFNAR1, IFNGR1, IFNGR2, IFNL1, IFNLR1, IGDCC4, IGF1R, IGF2R, IGFBP1, IGFBP2, IGFBP3, IGFBP4, IGFBP6, IGFBP7, IGFBPL1, IGHMBP2, IGSF21, IGSF3, IGSF8, IGSF9, IL10, IL10RA, IL10RB, IL12B, IL12RB1, IL15RA, IL16, IL17C, IL17D, IL17F, IL17RA, IL17RB, IL18, IL18R1, IL19, IL1R1, IL1R2, IL1RAP, IL1RN, IL20RB, IL22, IL22RA1, IL2RA, IL31RA, IL32, IL33R, IL34, IL36A, IL36G, IL36R, IL4R, IL5RA, IL6R, IL6ST, IL7, IL7R, IMMT, IMPA1, ING1, INHBB, INHBC, INPP5D, INSL3, INSL4, INSL5, INSR, IPCEF1, IQGAP2, ISLR2, ISM1, IST1, ITGA11, ITGA2, ITGA5, ITGA6, ITGAL, ITGAM, ITGAV, ITGB2, ITGB5, ITGB6, ITGB7, ITGBL1, ITIH1, ITIH3, ITIH4, ITIH5, ITPA, ITPR1, JAM2, JAM3, JPT2, KAZALD1, KCTD5, KDR, KEL, KHK, KIAA0319, KIFBP, KIR3DL2, KIRREL2, KIT, KITLG, KLB, KLK1, KLK10, KLK11, KLK12, KLK13, KLK14, KLK15, KLK3, KLK4, KLK6, KLK7, KLK8, KLKB1, KLRD1, KLRK1, KRT18, KRT19, KRT5, KYAT1, KYNU, LACRT, LAG3, LAIR1, LAIR2, LAMA4, LAMB1, LAMP3, LAP3, LATS1, LAYN, LBP, LCAT, LCN15, LCP1, LDLRAP1, LECT2, LEFTY2, LEP, LEPR, LGALS1, LGALS3, LGALS3BP, LGALS4, LGALS8, LGALS9, LGMN, LHB, LHPP, LIF, LIFR, LILRA2, LILRA6, LILRB4, LILRB5, LIPF, LMNB2, LMOD1, LONP1, LPA, LPCAT2, LPL, LPO, LRCH4, LRG1, LRIG1, LRIG3, LRP11, LRPAP1, LRRC25, LRRC37A2, LRRC38, LRRFIP1, LRRN1, LRTM2, LSP1, LTA, LTA4H, LTBP2, LTBP3, LTBR, LUZP2, LXN, LY6D, LY75, LY9, LY96, LYAR, LYPD3, LYPD8, LYSMD3, LYVE1, LYZL2, LZTFL1, M6PR, MAMDC2, MAN1A2, MAN2B2, MANF, MANSC4, MAP2, MAP2K1, MAP4K5, MAPK13, MAPK9, MAPKAPK2, MARCO, MASP1, MATN2, MATN3, MAVS, MAX, MBL2, MCAM, MCEE, MCFD2, MDGA1, MDH1, MECR, MEGF10, MEGF11, MEGF9, MELTF, MEP1A, MEP1B, MEPE, MERTK, MET, METAP2, MFAP4, MFGE8, MGLL, MGMT, MIA, MIF, MILR1, MINDY1, MITD1, MLN, MME, MMP1, MMP10, MMP12, MMP13, MMP3, MMP7, MMP8, MMP9, MMUT, MNDA, MOCS2, MOG, MPHOSPH8, MPI, MPO, MRI1, MSMB, MSRA, MST1, MTHFSD, MTIF3, MTSS1, MTUS1, MUC13, MUC16, MUC2, MYBPC2, MYDGF, MYO9B, MYOC, MYOM3, MZB1, NAAA, NADK, NAGK, NAGPA, NAP1L4, NAPRT, NBL1, NCAM1, NCAM2, NCAN, NCR3LG1, NCS1, NECTIN2, NECTIN4, NELL1, NELL2, NEO1, NEXN, NFASC, NFATC1, NFE2, NFKB1, NFKBIE, NFU1, NHERF1, NHERF2, NID1, NID2, NINJ1, NIT1, NMI, NOS1, NOS2, NOS3, NOTCH2, NPHS1, NPPB, NPPC, NPTX1, NPTX2, NPTXR, NPY, NRCAM, NRP1, NRP2, NRTN, NSFL1C, NT5C, NT5C3A, NT5E, NTF3, NTRK3, NUB1, NUCB2, NUDT16, NUDT2, NUDT5, NUMB, OBP2B, OCLN, ODAM, OGA, OGN, OLFM4, OMD, OMG, OMP, OPLAH, ORM1, OSCAR, OSM, OSMR, OSTN, OTOA, OXCT1, OXT, P4HB, PACS2, PADI2, PADI4, PAEP, PAG1, PALM, PALM2AKAP2, PAM, PAMR1, PAPPA, PARD3, PARK7, PARP1, PBK, PBLD, PBXIP1, PCBD1, PCBP2, PCDH1, PCDH12, PCDH17, PCDH7, PCDH9, PCDHB15, PCOLCE, PCSK7, PCSK9, PDCD1, PDCD1LG2, PDCD5, PDCD6, PDE5A, PDGFC, PDGFRA, PDGFRB, PDIA3, PDIA4, PDIA5, PDZD2, PDZK1, PEAR1, PECAM1, PECR, PENK, PEPD, PER3, PF4, PFKFB2, PGD, PGF, PGLYRP1, PGLYRP2, PGLYRP4, PHACTR2, PHLDB1, PI16, PI3, PIBF1, PIGR, PIK3AP1, PIK3IP1, PILRA, PILRB, PINLYP, PKD2, PKLR, PKN3, PLA2G15, PLA2G1B, PLA2G2A, PLA2G4A, PLAT, PLAUR, PLB1, PLCB2, PLEKHO1, PLIN3, PLSCR3, PLTP, PLXDC1, PLXDC2, PLXNA4, PLXNB2, PMM2, PMS1, PNLIPRP1, PNLIPRP2, PODXL, PODXL2, POMC, PON1, PON2, PON3, POSTN, PPCDC, PPIE, PPL, PPM1F, PPME1, PPP1R14A, PPP1R14D, PPP2R5A, PRAP1, PRDX1, PRDX3, PRDX6, PRELP, PRG2, PRKAB1, PRKG1, PRND, PROC, PROCR, PROK1, PRR4, PRRT3, PRSS2, PRSS22, PRSS27, PRSS53, PRSS8, PRTFDC1, PRTG, PRTN3, PSAP, PSAPL1, PSCA, PSG1, PSMD5, PSMD9, PSME1, PSME2, PSMG4, PSRC1, PSTPIP2, PTGES2, PTGR1, PTN, PTPRB, PTPRC, PTPRF, PTPRH, PTPRK, PTPRM, PTPRN2, PTPRS, PTPRZ1, PTS, PVALB, PVR, PXDNL, PXN, PYDC1, PYY, PZP, QDPR, QSOX1, RAB11FIP3, RAB2B, RAB6A, RABEP1, RABEPK, RABGAP1L, RAD23B, RALB, RALY, RANBP1, RARRES1, RARRES2, RASSF2, RBM17, RBP1, RBP2, RBP5, RBP7, RBPMS2, RECK, REEP4, REG1A, REG1B, REG3A, REG3G, REG4, RELT, REN, RET, RGMA, RGMB, RHOC, RIDA, RIGI, RILPL2, RLN2, RNASE1, RNASE10, RNASE3, RNASE4, RNASE6, RNASEH2A, RNASET2, RNF149, RNF43, ROBO1, ROBO2, ROBO4, ROR1, RPA2, RPE, RPL14, RRM2, RRM2B, RSPO1, RSPO3, RTBDN, RTN4IP1, RTN4R, RWDD1, S100A11, S100A12, S100A13, S100A14, S100A16, S100A4, S100P, SAA4, SAMD9L, SAT2, SAXO6, SBSN, SCAMP3, SCARA5, SCARB2, SCARF1, SCARF2, SCG3, SCGB1A1, SCGB3A1, SCGB3A2, SCGN, SCLY, SCN4B, SCP2, SCPEP1, SCRG1, SCRN1, SCT, SDC1, SDC4, SDCCAG8, SDHB, SDK2, SEC31A, SEL1L, SELE, SELENOP, SELL, SELP, SEMA3F, SEMA4D, SEMA6C, SEMA7A, SEPTIN8, SEPTIN9, SERPINA1, SERPINA11, SERPINA12, SERPINA3, SERPINA4, SERPINA5, SERPINA6, SERPINA9, SERPINB1, SERPINB5, SERPINB6, SERPINB8, SERPINB9, SERPINE1, SERPINE2, SERPINF1, SERPINF2, SERPING1, SERPINH1, SERPINI1, SERPINI2, SESTD1, SETMAR, SEZ6, SEZ6L, SEZ6L2, SF3B4, SFRP1, SFRP4, SFTPA1, SFTPA2, SFTPD, SGSH, SH2B3, SH3BP1, SH3GLB2, SHBG, SHH, SHISA5, SHMT1, SHPK, SIAE, SIGLEC10, SIGLEC5, SIGLEC6, SIGLEC7, SIGLEC8, SIGLEC9, SIL1, SIRPA, SIRPB1, SKAP1, SLAMF1, SLAMF6, SLAMF7, SLAMF8, SLC16A1, SLC27A4, SLC39A14, SLC4A1, SLIT2, SLITRK1, SLITRK6, SLMAP, SLURP1, SMAD1, SMAD3, SMOC1, SMOC2, SMPD1, SMPD3, SMPDL3A, SNAP25, SNAP29, SNCA, SNCG, SNED1, SNX15, SNX18, SNX2, SNX9, SOD2, SORBS1, SORCS2, SORT1, SOST, SPAG1, SPARCL1, SPINK1, SPINK2, SPINK4, SPINK5, SPINK6, SPINK8, SPINT1, SPINT2, SPINT3, SPOCK1, SPON1, SPON2, SPRED2, SPRR3, SPRY2, SPTLC1, SRP14, SSC4D, SSC5D, ST13, ST3GAL1, ST6GAL1, ST8SIA1, STAB2, STC1, STC2, STK4, STX16, STX7, STX8, STXBP1, SUGP1, SULT1A1, SULT2A1, SUMF1, SUMF2, SUSD2, SUSD4, SUSD5, SV2A, SWAP70, TACC3, TACSTD2, TAFA5, TANK, TARBP2, TBC1D17, TBC1D23, TBCA, TBCB, TBCC, TCL1A, TCN1, TCN2, TCTN3, TDP1, TDRKH, TEF, TEK, TEX101, TF, TFF1, TFF2, TFPI, TFPI2, TFRC, TG, TGFA, TGFB1, TGFB2, TGFBI, TGFBR2, TGFBR3, TGM2, TGOLN2, THBD, THBS2, THBS4, THOP1, THPO, THTPA, THY1, TIE1, TIGAR, TIGIT, TIMD4, TIMM10, TIMP2, TIMP3, TIMP4, TINAGL1, TIPE2, TK1, TLR1, TLR3, TLR4, TMED8, TMEM106A, TMEM132A, TMEM25, TMPRSS11D, TMPRSS15, TMPRSS5, TNC, TNFAIP8, TNFRSF10A, TNFRSF10B, TNFRSF11A, TNFRSF11B, TNFRSF12A, TNFRSF13B, TNFRSF13C, TNFRSF14, TNFRSF17, TNFRSF19, TNFRSF1A, TNFRSF1B, TNFRSF4, TNFRSF6B, TNFRSF8, TNFRSF9, TNFSF10, TNFSF11, TNFSF12, TNFSF13, TNFSF14, TNFSF8, TNIP1, TNN, TNR, TNXB, TOP2B, TOR1AIP1, TP53, TP53I3, TPK1, TPMT, TPPP3, TPSAB1, TRDMT1, TREH, TREML2, TRIM25, TRIM40, TRIM5, TRIM58, TSC22D1, TSPAN15, TSPAN8, TSPYL1, TST, TTF2, TTR, TWF2, TXNDC15, TXNDC5, TXNDC9, TYMP, TYRO3, TYRP1, UBE2L6, ULBP2, UMOD, UNC5D, UROD, UROS, USP28, USP8, UXS1, VAMP5, VAMP8, VASH1, VASN, VAT1, VAV3, VCAM1, VCAN, VEGFA, VEGFB, VGF, VIT, VMO1, VNN1, VNN2, VPS4B, VSIG10, VSIG10L, VSIG2, VSIR, VSNL1, VSTM1, VSTM2L, VTI1A, VWA1, VWC2, VWC2L, VWF, WARS1, WASF1, WASF3, WASHC3, WFDC1, WFDC12, WFDC2, WFIKKN1, WFIKKN2, WIF1, WNT9A, WWP2, XCL1, XRCC4, YAP1, YES1, YJU2, YOD1, ZBP1, ZBTB16, ZBTB17, ZFYVE19, ZP3, ZPR1
